Paper: PMC8484717
Source: Rummagene, which extracts columns of genes from supplementary tables. Genes are given as human symbols even where the study used another organism, and not in the table's order.

Column: Table_2.xlsx-neuropeptides-swiss_gene
Caption: Jupyter Notebook for further processing and interpretation. A summary table with all neuropeptide identifications (**Supplementary Table 2**)  Neuropeptides identifications  Click here for additional data file
Genes (15): TRH VIP SCG2 PENK GRP CARTPT CBLN4 PMCH VGF NUCB2 NEU2 NPY NMB PDYN CHGB
